Gene lists read by software from the paper's tables and supplementary files (Rummagene). Names were converted to human gene symbols, whatever the organism studied; row order is not kept.

Genes (2407): SPRY4, SLC7A10, IL7, RASL11B, OAS1, C5, REEP6, TEX13B, DUSP26, HLA-DPB1, UCN, LPAR5, SBSN, MCHR1, TMC4, BCL6, TLCD3A, CCDC102B, JHY, OGN, ARL4A, SIRT4, LGALS1, SLC15A2, FERMT1, MAJIN, DOCK2, PREX1, SLC6A1, PER2, COL1A2, MYORG, GASK1B, TRAT1, DNAJC12, FABP6, SLC25A34, ATP5IF1, ADAMTS16, CNKSR1, CCR7, ERICH4, VWF, CPE, ANXA1, RGS18, SAP30, CAV1, ETV7, STAB1, ANGPT2, NCOR2, ADAMTSL2, FPR3, SLC25A43, MPZL2, CA9, HSD17B7, LIPG, C1orf54, TMEM154, TAF5, FAM184A, SLC13A2, SCNN1G, DNMT3L, SLC27A2, COXFA4L3, MSR1, NR1I3, PAG1, HRH1, PARP8, NKIRAS1, FABP7, TMEM213, BIK, ADH5, ATP2B4, RAB11FIP3, LPA, PCED1B, CYP2B6, TOX3, EFEMP2, KLHL14, KNG1, FAP, RRN3, FLNA, BTN3A3, DDN, AKAP19, SLC17A4, AHNAK2, PROM1, CCRL2, FUT6, RPL3, PRTG, PPP1R3B, SLC26A4, ASS1, MAOA, KISS1R, FABP5, PHKA2, CCDC160, TSPAN13, DARS1, IRF7, LAMC1, C1QB, TTLL7, HAO2, CCDC154, GJC1, CACNB4, DCP1B, TCIRG1, SERPINC1, GZMA, FGD6, FLT1, PC, ITGBL1, PRAP1, SLC7A9, RNASET2, SLC44A4, SLC3A2, PCBD1, CKAP2L, CXCR4, HECW1, ARHGEF10, C2orf15, PTPRD, PRLR, PCDHB16, ESRP1, LYN, GPSM2, ARHGEF6, SLC1A4, TSPO, ADA, CD27, ANO4, HMOX1, SLC6A3, ZNF26, GLYCTK, PDP2, CALHM6, ATP1A1, STEAP4, SLC6A13, TIMD4, SUCNR1, BTNL9, SIM2, CXCL5, JAG2, TRAF3IP3, CCNE2, COL8A1, ZNF502, GIMAP7, SPDYE2, NCKAP1L, RNF123, FBL, MOGAT2, BCKDHB, NLRP11, MT-ATP6, SELENOP, PANX1, HMCN1, AKR1A1, IFFO1, TMEM174, EMCN, RPS21, CD47, DCN, NOL3, ANLN, PSMA5, ZNF385B, FH, ANXA9, LILRA1, PNCK, CDC45, SOX17, ACOX2, RHCG, DMRT2, SYTL1, GAPT, ADRA2C, CDCA4, ESAM, DTX3L, PRR15L, ERP27, KLK6, HLX, IDO2, SIRPB2, PPP1R3C, MTHFD2, SLC6A19, SERPINA4, RAPGEF4, MYH8, ALAD, TLN2, SEMA5A, AGMAT, BCL2A1, CPNE4, DUSP15, TFPI2, FABP3, BRINP3, ARHGAP24, CSPG4, GCM1, SLC16A2, IL10RA, RANBP3L, NOG, RAB31, HCST, GP2, STS, GUCY1A1, RNF2, ZNF267, KCNE3, NINJ2, NPNT, UCP2, NTNG1, BID, PHLDA1, MPC1, C3orf52, IGSF6, APOC1, CRIP2, GHR, PKIA, GRAMD1B, GCH1, QPRT, TJP3, IL33R, VWA8, MSRB1, ISG20, MME, AIFM1, POGLUT2, RBP2, ANXA5, TRIM59, FCER1G, PTPN22, GLOD5, TGFBR3, GZMB, P4HB, PFKFB4, GREB1, PRDM1, GIMAP1, KCNMA1, FOLR1, GALNT17, FPR1, LCK, SMIM22, VSIR, ESM1, PLXDC1, CORT, SPATA17, CHST15, RIGI, AQP9, LY6G6C, BEST4, CFAP276, VCF2, ITLN1, TDRD9, TMEM139, ELF4, WDR54, LDHB, CXCL8, NRARP, SLC43A1, PAPPA2, SLC13A1, SLAMF8, APOO, TRIM55, P2RY12, EDNRA, LIMS1, ASB9, HSPA6, CTSV, CYP2A13, RASSF6, NR5A2, CD300LF, FRAS1, CXCL13, HAPLN1, CDH16, NNMT, MAN1C1, APOBR, GAS1, VCAM1, ATG16L2, THRB, VAV1, KCTD6, PXMP2, S100A9, TYRP1, KLK1, PLIN2, TUBA1B, TNFRSF10B, SPARCL1, GATA3, GSTM3, POLE2, FSCN1, TIPE2, CFD, AFM, LDHA, HILPDA, MRLN, APOC3, ALDH5A1, SLC34A3, HTRA4, RNF212B, KLRB1, NID2, CLCN5, AQP1, CXCL6, SORD, ADAP2, PF4V1, MAP9, MISP, RASL12, SH3BGRL3, IGDCC4, DHRS11, MCTP2, ACSS3, CYP2J2, PRAG1, PRG2, SULF1, EDIL3, HSP90B1, HHLA2, FAM124B, GJB1, RAB38, RAB27A, GAS2, MYEOV, GBP2, H2BC12, FANCL, FMO1, KLF6, POP5, PLAT, FOXF1, INHBA, VWCE, CDC7, APCDD1, CYS1, C3orf70, SLC4A11, SMLR1, ECRG4, CLDN10, CHP1, GPC3, COX4I2, SYNM, GCAT, CLMN, CNDP1, FGF1, DEPP1, FZD1, C1QC, TAGLN3, FN1, S100A11, CADPS2, AEBP1, ST6GALNAC2, EFHD1, PBK, C1orf216, SLC23A3, TMT1B, DOCK4, LSP1, NMU, SHISA9, MAL, MPV17L2, CRYL1, ALDH2, REG1A, MCCC1, TFAP2B, RAP1GAP, NOD2, PROX1, ASAP2, CD96, RUBCNL, MYH10, SLC47A2, MFGE8, DDX60L, RAB25, SLC33A2, KIF18A, NME5, BBOX1, RB1, WIF1, BMP2, EYA2, EBF2, ENPP3, CBR1, COL11A1, MAP4K4, SLC16A1, TNFSF13B, FHIT, C5orf46, C1orf162, RAB37, BTN3A1, SELENBP1, AIFM3, TAF1A, SGO2, HLA-A, CEBPA, PLEKHA5, EFNA3, ABCA8, MAL2, AMDHD1, ARHGAP22, CYP4A11, IRX3, ARRDC2, SLC25A10, MARVELD3, NLRC3, CFAP20DC, P2RY13, FAM169A, VMP1, COBLL1, VLDLR, EGLN3, WWC3, DIRAS3, ACE2, SHISA2, NPDC1, ZC3HAV1L, PCK2, CD33, BCL11B, DPEP2, PRR11, MYADM, PDHB, CLTRN, MEGF6, CHAC2, SAT2, CD72, S100A8, SLC22A8, NAMPT, CYP4F12, PGGHG, CD44, SULT1C2, FAM222A, SPINK13, CIB4, AUH, OXNAD1, HLA-E, USP37, PPP1R13L, COL15A1, MARCKSL1, BICD1, CD93, GABRA2, DCAF12L1, P2RY8, MCAM, RBP7, TFCP2L1, ACOT8, PPFIA4, ZMYND12, SERPINA6, SCGB2A1, SLC41A2, RNASE6, RGS5, CYCS, CD99, C1R, INHBB, CDCA2, GIMAP2, ZNF160, PRDM16, SERPINA10, NDC80, IPO13, GIPC2, TOX, TIMP1, SHISA3, TRPC1, FSTL3, NAP1L1, UPP2, CDKL1, CLIP2, CAMKV, PCDHB15, FOS, ADGRG2, PRC1, PATL2, GLTPD2, CSK, GTSF1, MGARP, CDCA7, MTFP1, DCDC2, RNF175, CHST9, PHYHIPL, ISG15, ARPC1B, CLIC2, COXFA4, CELF2, DDX60, ATP6V0D2, ANKRD2, IGSF11, CNRIP1, PSTPIP1, PLA2R1, CDH3, TMEM100, RELN, KDF1, AGXT, RECQL, SNX10, CYTH4, PTGER3, BEX1, GIPR, AFP, RGCC, IL15RA, GPR4, RGS10, MRPL34, PLPP1, OCLN, SHC3, JAZF1, ZNF680, ANK3, MOGAT1, ALDOA, PCDHB7, CLDN14, TUBA1A, ATP5MC1, FGR, PABPC4L, PCDHB6, CLYBL, FYB2, SLC16A5, NIPSNAP1, PDLIM1, RPRM, ASPM, AMFR, LHPP, ANGPTL1, IL1RAP, SLC4A1, CLIC1, RGS7, NUSAP1, CYP4F2, CPNE5, UBE2L6, GAL3ST1, SDHAF3, KIF20A, KCTD9, FGG, KLHL6, SLC26A7, FDXR, CLNK, KIAA0930, PON3, MIOX, GPC5, ESPL1, EFNB2, NFE2L3, NDUFB3, CCL28, THSD7B, CDC42EP5, GRAMD1C, LINGO1, HIGD1B, GDA, COXFA4L2, ERAP2, ANO1, RAPGEF3, CUBN, PLPP4, RAB4B, IFNAR2, RGN, C19orf33, PTGS1, CPNE6, SMTNL2, ZBED8, IFI44, TST, CST7, CPAMD8, TCF4, CDH13, CLEC7A, CLDN16, ANXA2, RAPGEF6, KCNJ1, MYDGF, SVOPL, IER5, CENPK, PALD1, JAML, CSGALNACT2, CRIP1, DUSP1, LAG3, SCN4B, SLC51A, GIMAP4, CD38, INTS6L, MAP3K8, ACSM3, SLC34A1, UQCRFS1, PSMB10, PPP1R18, PPDPFL, EIF3E, BDNF, TACSTD2, SLC30A8, PIK3CG, AHRR, PYCARD, CTXND1, FMN2, XAF1, GNA15, ACTRT3, RACGAP1, CEMIP2, ASAP3, RASD2, VNN2, SNAP25, PIERCE2, TPK1, DCXR, ANGPTL4, TMEM71, TPM1, TLCD1, LIF, GLYAT, ATP6V1C2, CHST11, LRRK1, FILIP1, BRCA1, VEGFC, SLC16A6, SPHK2, ARHGAP9, GZMH, NRTN, KCNN3, POFUT4, THBS2, CDO1, OAT, GPR171, SASH3, SLC25A39, RIDA, ABCA1, GALNT3, PTPRE, RIPOR2, DPYSL2, ABCG1, INSIG2, PDE1A, ARG2, EPCIP, GGACT, TSPAN1, SALL3, NEFL, FOXC1, MYO1F, SKA3, PIK3R3, FAM171A1, CYP27B1, SRGN, AQP6, GCHFR, TCEAL2, ERVMER34-1, PLTP, NPTX2, LAPTM5, PELI1, NDRG1, PMEPA1, OSBPL6, ARHGAP25, CD1D, VDR, ADORA2B, DNER, SIM1, BAZ1A, TFAP2A, SPESP1, KLF15, CDKN3, GPHN, RCN1, ALDH8A1, HOGA1, TUBB2B, CD36, MUC15, IL33, CYP4F3, SLC5A11, TNFSF4, APOM, KCNK3, GSTA3, BRSK1, KLHL3, ADA2, RBPMS2, SLC2A1, FCAMR, TCERG1, EMILIN2, SLC2A3, GRB14, CYB5R2, CORO2B, PLLP, FREM2, GCDH, RPA4, GNG11, NPHS2, APOD, LRIG3, PAIP2B, TEX11, CD163L1, TMEM45B, PALM, CREB5, UBE2QL1, KIF4A, BDKRB2, PCDHB11, VSNL1, RPS6KA6, PSORS1C2, FNDC3B, CDKN2B, RNF152, PARM1, SLC5A2, RNF43, KMT2E, CCND1, LST1, EPB41L3, TTC36, CALCA, CRTAM, TTC39B, RNF150, CFP, ENTPD5, BEX2, NPY5R, NCKAP5, CD2, CPOX, STAT1, CXCL2, SLC22A24, COL5A2, FDX1, TMEM207, PLA2G7, MACROD1, PRSS16, UNC5B, HPGDS, SMPDL3B, MLKL, TMEM44, TNFAIP8, FAM3B, OLFM4, CLMP, PSMB9, ARSF, DNAH11, GMFG, RRAD, UCHL1, SLC13A3, HHEX, LGSN, GOT2, IDNK, MPP7, GSTO2, CYBB, ADGRF3, HSPA2, NOS1AP, CCR2, GUCY1B1, PCP4, LXN, GNAI2, DUOX2, LHFPL2, CDH6, C3, CLEC5A, LCP1, RASSF10, HLA-C, CYP4F11, HIGD1A, HADH, CTSH, PDE10A, PAPPA, FAM216A, APCDD1L, S100A2, CDH5, ACSM2A, PXDN, LIPH, NAP1L2, PDGFRB, BMP7, P2RX5, PCLAF, DNMT1, TMEM95, GMPR, SIGLEC1, USP43, CPA3, PINLYP, PHACTR3, RBM28, COLGALT1, EFNA1, CRHBP, MAB21L4, CEACAM1, SCGB1D2, PFKM, TPX2, ITPRIP, NHERF4, KCNJ2, DPT, TNFRSF1B, RNF180, NKAIN4, SLC1A3, AMT, GPR176, CD84, SMIM5, RGS1, MTCH2, C6orf136, NEK5, PRSS8, GGT6, PRF1, BCAT1, TLR4, NLRC4, DDB2, PSORS1C1, IRF8, ABTB3, LRRN2, SLFN11, VSIG1, CGN, HPCAL1, TYROBP, ANXA4, SLC22A6, SEC61G, SLC25A25, SHMT2, IP6K3, CDCA7L, ATP8B3, GDPD3, MSC, PDK4, MELK, EVI2B, MMP1, TLR2, H3C6, RBP4, ERO1A, HS6ST2, MT1M, HSPG2, MEF2C, CSF1R, SEMA3F, ALOX5, RARRES2, GOT1, ZNF320, SLC23A1, SGPP1, TRPM3, GPM6B, PCDHGA8, TCF21, GPR82, MRPS6, C1S, FAM110C, TREM2, NAPSA, DNASE1, HSPB8, RINT1, SLC22A7, IL10RB, SNAPC1, EOGT, GBP4, TMEM140, MS4A6A, APOBEC3B, ACOT13, TNFRSF1A, BIRC3, TCIM, ACP3, CSF2RA, SLFN5, C16orf54, UGT3A1, COL4A2, GINS3, SAMSN1, C1QA, SPARC, SETMAR, STEAP2, PPP2R2B, IGSF21, GNA13, KCNJ13, SLC2A2, FRZB, PTHLH, SMIM24, SLCO2B1, CD247, DAO, S100A4, RNF149, SLC60A1, ADTRP, GPAT2, WLS, RBM3, CLIC6, SWAP70, GPR155, APAF1, ACY3, DACT2, NMB, CFH, PRKAR2B, DCK, PMAIP1, ZNF532, CMTM4, ENO1, S100A14, C11orf96, SHC1, PNMA2, TUBAL3, EHBP1L1, ITGA4, HLA-DRA, HYKK, COMMD8, LPGAT1, NCK1, PLAAT1, NUPR1, SIPA1L2, SPAG4, FBXL16, QDPR, SLC7A7, NAF1, TMEM238L, CCNB1, CWH43, TASL, COL4A6, BUB1B, KMO, PLPPR1, CA4, OR51E1, PARVG, GADD45A, ZYG11A, PANK1, TLR1, PDHA1, ALPL, HOXA2, TRIM50, HPGD, FMO5, KIF23, ADH6, CD3D, GPR143, MCOLN3, APBB1IP, SLC9A3, MMUT, TPD52L1, ALLC, GK3, MAP3K20, PM20D1, ERBB4, FRK, CA10, DHTKD1, HCK, JCHAIN, RAB42, MT1F, LRRC2, LAIR1, TUBB6, HOXA4, FBLN7, FECH, DACH2, QPCT, ASPHD1, FOXJ3, CD40, CLEC14A, LEFTY1, AP1S2, EHD2, LCP2, NFKBIE, COL1A1, FAM89B, KRABD3, E2F8, HLA-DQA1, EBI3, WIPF1, SCARF1, SLC6A18, FBXO17, LHX1, RAP2B, LSM3, ABCC3, ANKRD36B, SLC25A38, ITIH2, UBE2C, CAMSAP3, TTC9C, KCTD11, C12orf56, TBATA, EMX1, APELA, MFSD12, CEBPB, SLC25A48, AOX1, F11, SLC4A4, CXCL1, NKG7, SLC25A5, ALPK2, LDHD, RSPH9, NCF2, IDH1, TOX2, PVRIG, SLC12A1, TMEM72, LNPK, BHLHE41, FXYD4, SPSB1, OLFML2A, LY86, DUSP9, HACL1, SLC7A11, B2M, PACRG, CNTN1, PLEK, CD200, ECHS1, CEP120, SPMIP4, IL21R, BHLHE40, BTN2A2, PGBD5, SLC43A3, CHODL, RDH12, IGLL5, PTPN12, PRIM1, SLC22A11, KCNJ16, TMEM61, ANGPTL3, NMI, SLC4A9, LEAP2, LAD1, ZHX2, PLCXD3, PYGL, MXI1, CDH9, PIP5K1B, TMEM92, RPA1, TMED4, FLRT3, IL17RB, ARHGAP26, DLGAP2, PEG3, TNFSF8, PLEKHO1, S1PR1, SSPN, SYT6, UNC5D, DSN1, H1-2, PEPD, PNPLA4, CHGB, GPR18, ZGPAT, HOXA6, SEMA4B, GPD1, COL4A4, PLEKHA2, KCNJ15, ITGA7, DEPDC7, IRX2, PILRA, GLDC, NEXMIF, FAM151A, CAPN3, NINL, TRPM6, RPL39L, RHBDF2, POU5F1B, IFITM2, SOSTDC1, MST1, OGFRL1, CAVIN3, VTCN1, MEST, LRRC19, SLC6A16, VAV3, TYRO3, RFLNB, CD151, SECTM1, CYTL1, EVL, HNRNPU, NCF4, FHL1, SUSD2, EPHX2, LDLRAD3, GRHPR, LILRB2, DTL, SFRP1, GDI1, SERPINA1, COX7B, RPL36, ELK3, RAB33A, CEL, IDO1, ZNF684, TGFBI, RNASE2, NIM1K, OVOL2, SEMA6D, PRIMA1, HLA-DRB4, MARCKS, ALDH1B1, SLIT2, FTCD, PLEKHA6, S100A10, SFRP2, UHRF1, CDH11, CASP1, CPNE2, IFITM1, LRRK2, ANKRD9, ENPP1, TUBB2A, SERPING1, CTSS, BIRC7, IGSF5, SLC25A20, CP, CDKN1C, HIBCH, CYP17A1, PTPRO, OAS2, RIMBP2, CCL18, NCAPG2, ACSM2B, SEPHS2, SFR1, CXCL11, DENND3, C10orf143, RASD1, MS4A7, CD14, PRELID2, HES4, OSCAR, RAD54L, CLCNKB, CHRDL1, DPYSL3, NRG3, RAB11FIP4, XPNPEP2, HBQ1, KLF10, EVA1C, NDRG4, WT1, COL23A1, RASSF2, PCDHGC3, ECI2, GBA3, IGFBP3, ADORA3, TSTD1, CRISP2, MTCL1, GLUD1, HMX2, TMEM163, NOD1, IGBP1, HLA-DMB, KLHL13, CKMT2, HLA-DQB1, MYOF, SLC19A2, SUOX, PLEKHB1, TMSB10, CCL20, STAP1, TNMD, CDHR2, PLA1A, STOX1, OXCT1, APOBEC3C, GAL3ST4, LY6H, GALM, ALS2CL, HK2, TNFAIP3, SERPINE1, TMEM117, DACH1, PARP9, MT1E, BDH1, CYTIP, UPK1B, KLHDC9, ECHDC3, SLC16A10, ABCC1, PPP1R15A, TAGLN2, SLC15A3, ANO5, PDZK1IP1, OTOGL, CDC20, CLDN11, NPY1R, SLC17A1, SDK1, SLC5A12, ADH1C, IL25, DOCK8, CDKN1A, ALOX5AP, GABARAPL1, CASP12, LYPD6B, ALDH4A1, KCNK10, CST3, FBXO21, SIGLEC10, MT1H, FERRY3, SULT1C4, LY96, VCAN, LZTS3, MPEG1, HEPACAM2, BTG1, MT1G, DSP, LIN52, VEPH1, ZNF395, MTTP, AKR7A3, NUF2, BCL11A, DPEP1, GNRH1, IFI16, ESRRG, PIMREG, INPP5D, ST6GALNAC3, MTURN, ATP6V1G3, ITGAM, MMRN1, TRHDE, COL5A1, GPX3, CXCL16, SUSD4, SCN3A, TM4SF18, ADGRF1, SFXN2, CD300A, FCGR2B, MECOM, EPB41L4B, NPHS1, SERTAD2, CDK18, FKBP11, OGG1, ENDOG, GUCY1A2, EVPL, ATP6V0A4, ACSBG2, CSF2RB, KCNK5, GPNMB, BNIP3, PLOD3, CD86, OLFML2B, SIGIRR, PSAT1, MALL, CAMLG, REM2, SAMHD1, LCN12, MYO6, ANXA2R, TYMS, FBP1, PLAC8, HMGCS2, GNLY, KCNK17, KIF11, HEY1, VEGFA, CLEC4A, PALM3, ALB, GLIPR1, SLC2A12, FGF9, CALCRL, BSN, LAX1, ARNT2, BSPRY, HRG, HLA-B, CCDC110, AP1M2, GJA1, TNFAIP6, TMPRSS2, SLC15A4, COL9A3, RAB17, JCAD, CFAP70, KCNS3, NAP1L3, RRM2, KLRD1, ACKR1, ISCU, DOC2A, PGK1, CENPU, MAP3K7CL, SPTSSB, SCGN, THEMIS2, PWWP3B, EOMES, RALYL, ADRB2, COL3A1, ITGB2, MYLK4, HSD11B2, CYP39A1, SLFN13, TPSB2, MN1, IGK, PDZK1, TLR7, MNDA, CRLF3, PRND, CENPE, PCDHB14, ARHGAP42, CBR3, TFPI, TSPAN4, ARHGDIB, PNMA8A, SLC43A2, STK10, RNF125, ID3, MUC13, EYA4, MAPDA, DEFB1, HOXD8, GPR132, KCNN2, SLC9A2, PLAUR, ETNK2, RPS19, ICAM1, ENTPD1, ASAP1, HAUS6, NIBAN1, TMEM54, CLIC5, ELMO1, SLC51B, CSTA, DNASE1L3, IL4R, PVALB, KCNE1, PALS1, DOCK11, IFNGR1, CHN2, SERPINB9, RHOJ, ITGA3, LIX1L, LAT2, PCK1, AZGP1, DUSP10, DIO1, GRIN2A, ADAM28, TACR2, PGAM2, CRYM, PIGR, IL1B, TRIM63, NCAPH, MRGBP, PDK1, CD163, HDHD3, ERMP1, PNP, RESF1, NQO2, RLF, MBOAT2, PCYOX1, WDR72, PECAM1, APOE, PLVAP, MORN5, RORB, SEC14L4, SAMD3, PIK3C2G, GLUL, CLU, SUCLG2, ENPP6, MYO3A, THSD7A, MDH1, BST2, ZNF792, SLFN12, SAMD9, SORCS1, EMP3, TRIP13, DPYS, CTNNAL1, NOX4, FXYD5, PFKFB2, ACADSB, ERGIC1, CASP4, HLA-DMA, SLC7A8, PAQR5, PCSK5, DIAPH2, HPD, NETO2, HS3ST3A1, DDX25, TMPRSS4, DDIT4, IBSP, DNAJC28, IL12RB2, BTNL3, CLUL1, PLXNC1, VIM, CENPH, IFI27, SLC6A20, CYB5D2, SLC17A2, TGFA, SACK1D, ALX1, STK33, CHSY1, VSIG4, CHCHD4, HEY2, IFI44L, SH2B3, PBX1, MMP9, SIPA1, AREG, APEH, HINT2, KIF14, FCGR2A, GPR34, APOL1, PRR16, RFC2, PLCL1, RND3, DAPP1, FAS, F13A1, AOAH, GBP5, SACK1B, CLEC2B, VKORC1, G0S2, GBP1, EPCAM, KEL, RCSD1, BMPR1B, DCLK1, AQP11, ENOX1, STRADB, LOXL3, UQCRC1, CAVIN1, COL21A1, GAS2L3, PCSK6, PPP1R36, ALDOB, PTH1R, EDNRB, LIME1, GPX8, SCG2, UMOD, RHBG, CYRIA, SUSD3, PTPRC, FMO4, STPG3, DEGS1, CCBE1, LINGO2, RPL22L1, H2BC12L, ABCB1, EIF4EBP1, MRAP2, SQOR, ITK, ITGA5, P2RX7, IL20RB, ATP6V0E2, MAP2, POLDIP2, TAP1, TMEM91, TM6SF1, MET, SDSL, SACS, PTGDS, CTXN3, CORO1C, OLR1, ALDH6A1, CCDC88A, TXK, SPMIP6, GPR65, RUNX3, MCM5, DOK3, BTN3A2, ANGPTL2, MICB, EGF, RHOH, LY75, CCR5, CREG2, STC1, ABHD17C, CMPK2, BICDL1, HDC, BLCAP, SPNS2, MRC1, SLC7A13, MRGPRF, SLC22A13, CYSTM1, WNK4, TMEM132E, CCDC181, NRK, ATP6V1B1, NCF1, SLA, CD70, TLCD5, PROM2, TYMP, REG1B, MAFB, CCL4, PLG, ACAA1, MYBL1, ADRB1, KCTD3, LTC4S, IKBIP, SUCLG1, LOX, IRX1, SLC16A7, STAC, DGKD, AFAP1L1, CCL8, FOLR3, CETP, A1BG, SCG5, C16orf89, FGFBP2, SEC24D, PCDHB12, RSKR, KCNJ10, ABCA12, TRPV2, DIRAS2, MYC, MT1X, SLC10A2, GPR183, BARD1, NUCB2, LARS2, SLC38A1, ASB15, PRRG2, GPD1L, CYP24A1, DMGDH, BGN, ECSCR, IFI6, CD3G, OGDHL, G6PC1, NAT2, CES4A, AHCY, LIPA, PTPN3, CXCL3, MRO, PPP1R1B, ASPNAT, PCBP4, RASSF5, MCM2, TLR3, FLI1, FLRT1, SCN7A, LYPLAL1, CD53, PRAME, FMNL3, FREM1, MMRN2, CTH, CCNA2, L1CAM, LLGL2, H4C8, PTGFRN, SORCS3, PHYHD1, CD74, CARD6, MAP1B, MCUR1, STING1, TAPBP, CCDC127, ACOT11, PRDX4, SH3GL2, SAMD9L, IL7R, EVI2A, HS3ST2, BTD, CD69, INA, IRF1, SIX4, SDC1, JUNB, LPCAT1, SLC5A10, SLC27A3, TNFSF9, CBX7, DEF6, AASS, CLDN8, CTTNBP2, MCTP1, PRR15, ADAMTS5, PDGFD, ZAP70, SGK2, ELF5, CIART, IGFALS, SLC2A4, SLC30A2, RIMKLA, MYO3B, ATAD2, PHYHIP, DOCK10, LAMA4, TMEM252, PGF, ABLIM3, DAGLB, ANK2, MKI67, GPCPD1, SOWAHA, STRIP2, PLK2, SPIRE1, HAO1, LYZ, SLC35G2, GLYATL2, RAB6A, PARP12, LAMP3, SCRN2, SRD5A2, ADAMDEC1, ESRRB, IL32, PRODH2, FBLN5, C3AR1, MTCP1, CR2, NLGN1, GGH, NCAPG, AGR2, CHL1, GDNF, TLR8, ADGRL4, RNF145, MRPS25, ACOT12, CYFIP2, ANXA3, VAT1L, CORO1A, CPEB3, S100PBP, TTC13, EZH2, PROCR, ADM, ARL4C, LYL1, SYPL2, MILR1, CEP55, CRYAA, CLDN19, ALDOC, PCYT2, HLA-F, UGT2B28, UTP4, ACKR3, IGFBP2, FAM81B, GRHL2, PROS1, TMEM255A, CLEC1A, ADI1, FGFBP1, STC2, ACOT6, FRMD6, SLC12A6, ADGRE2, GJA3, CLEC2D, INSYN1, GSAP, ACADM, SELL, NLRC5, RPS3, DENND1C, TMEM87B, NR3C1, CALB1, CD8A, SRGAP2, RERGL, PNPO, DHDH, BKGD, ETS1, CAV2, SMAP2, JUN, NEURL1B, MCUB, ANKS4B, TBC1D13, ABHD14B, TREH, DTX1, HAVCR1, PPM1E, TMEM130, HLA-DPA1, CA2, COBL, FKBP10, NHSL3, GXYLT2, TOP2A, ARMH4, UGT8, CCR6, GC, BDH2, PGLYRP4, TBXAS1, WNK3, PCDH9, NAGS, PDZRN3, PCDH17, KCNMB2, BHMT, ACMSD, KCNRG, AXL, RAC2, CTSA, SLC25A33, FBN1, AIM2, FCN1, CDC50B, DIPK2B, RAB29, TMEM131L, KDR, FYB1, TSPAN8, EMX2, PCDHB2, SCN2A, TM7SF2, TBC1D24, CEBPD, COL6A2, NR3C2, PLCD4, RNF186, TNFSF15, KIF2A, EHF, USP2, TRAF3IP2, SOST, SEMA5B, PDGFRA, GGTA1, SLC22A12, EPB41L5, RBM11, USP44, LONRF2, GIMAP6, CD300C, C11orf86, ABCB4, IDH2, PLCB4, SLC5A3, PEBP1, SLC26A9, SYNE4, CPN2, BPHL, COCH, ITGAL, NEFH, RAD51AP1, PSMB8, ETNPPL, SFMBT2, CSDC2, CCL5, NR0B2, PRKCH, CYP8B1, TSPAN33, CALML3, NGF, IL2RG, TNNC1, PTPRK, PCDHGA4, HOXB8, TWIST1, MAN2B1, BNIP3L, TBC1D10C, CNGA1, ICAM2, CARD16, SLC12A3, PLP2, FMNL1, ST8SIA4, TRIB3, PYHIN1, SH3BGR, MT1HL1, SLAMF7, MYOM3, ZNF611, COL4A5, KL, PLA2G4F, TMEM45A, GM2A, PIP, TNFRSF11A, HGD, C7, C5AR1, AQP2, CHSY3, FOXI1, SMCO3, SUGCT, ADH1B, GK, SLC30A9, STK17B, PAK6, CTHRC1, ABAT, PKLR, FCMR, PIPOX, PPP1R1A, RBM24, GSTZ1, TCF19, TAGAP, MPPED2, GNB4, RNF166, RIT1, BCHE, KLK7, CYP3A7-CYP3A51P, PLOD2, ABI3BP, HYAL1, SCIN, SERPINA5, TMED6, KCNK6, SLC22A1, SDR42E1, SMC4, NELL1, DENND5A, PLEKHG4, KCNH6, CD52, CCDC51, IFNGR2, C1orf53, CLSTN2, MDFIC, EMB, AOC1, DDC, RBP5, ALDH3A2, PCSK1N, CMC4, CNOT8, RAB7B, SOX11, C1orf226, EDN1, TEAD4, ANKRD36C, MS4A4A, TRIM9, TMEM52B, AKAP3, COL5A3, TMEM178A, IYD, PBLD, RENBP, CXCL9, STK39, SPINK5, ENPP2, HAUS7, PBX4, DPP6, LUM, EPN3, AGXT2, IL6, NEUROD4, BSND, KCNE4, PNPLA3, LILRA6, ODAM, AIF1L, C1orf116, CNTN3, CFAP96, SLITRK5, CASR, TENT4A, IRF2, FA2H, MSRA, AMPH, SPRY1, NBPF4, TINAG, PHYH, PKM, ARHGEF3, NDUFS1, SPTBN2, OSMR, MT3, COL4A1, MT2A, SLC9B2, STX11, CD37, FAM114A1, CXCL10, HK1, RDH10, SCNN1B, PROZ, RTP4, NOS1, GZMK, DUSP23, SCARB1, COLEC11, SERPINH1, CBLN3, C1orf210, AFAP1, ACAD8, ACO1, GRIK3, CHP2, FIGNL1, LIX1, GABRB2, SAMD5, SCNN1A, SLC27A4, KNTC1, TIGIT, RSAD2, FABP1, TMCC1, BTC, HAGH, BMP2K, KRT80, CD48, QRFPR, NEDD4L, THEMIS, KSR2, CCND3, NDNF, SCD, KBTBD8, ACSF2, FCGR3B, SLC2A6, LRP4, SLC22A2, SLC39A5, FMO2, EXOSC5, FUT3, PROC, NUP85, DDX11, TKFC, CYSLTR1, MROH7, IFNG, MARVELD2, MS4A14, OR2F1, GPT2, OLIG1, IL2RB, SLC39A4, LEPROTL1, ATP5MC3, SLC14A1, TRIM71, HLA-G, FCRLB, NR2F1, SLC16A9, APOLD1, DUSP4, CTSW, APOH, SEL1L3, RPL10L, TRIM22, AHR, PRUNE2, HSD17B10, CHDH, GPR15LG, ENO2, FJX1, PRXL2C, HCLS1, PHGDH, GJA4, COL6A3, TRIM2
Column: peerj-07-8096-s001.xls-stage_two-genesymbol
Caption: Raw data of key differentially expressed genes in ccRCC  Click here for additional data file

Paper: PMC6883955 (part 2 of 4)
